Paper: PMC2855990
Source: Rummagene, which extracts columns of genes from supplementary tables. Genes are given as human symbols even where the study used another organism, and not in the table's order.

Column: JBB2010-104296.nxml--Surface_marker
Caption: adipose, we analyzed several surface markers with fluorescence-activated cell sorting (FACS) analyses (Figure 2, **Table 2**)  Phenotypic characterization of rat brown adipose-derived cells (n = 6)CD90CD133CD29CD29/CD133CD45CD34
Genes (5): CD34 ITGB1 THY1 PROM1 PTPRC
